Gene lists read by software from the paper's tables and supplementary files (Rummagene). Names were converted to human gene symbols, whatever the organism studied; row order is not kept.

Genes (6): C2 C3 C4A C5 C6 C7
Column: 12870_2025_6140_MOESM9_ESM.xls-Sheet1-Table_S4_Principal_component_load_matrix

Paper: PMC11771103
